Source: Rummagene, which extracts columns of genes from supplementary tables. Genes are given as human symbols even where the study used another organism, and not in the table's order.

Genes (16): ALS2, C9orf72, CCNF, CHCHD10, DAO, FUS, KIF5A, NEFH, OPTN, PFN1, SOD1, TARDBP, TBK1, TUBA4A, UBQLN2, VCP
Column: fncel-14-581950.nxml--Gene
Caption: for 15% of sporadic ALS cases (Taylor et al., 2016; Chia et al., 2018). **Table 1**  Genetic mutations identified in familial and sporadic forms of amyotrophic lateral sclerosis (ALS)SOD1DAOC9orf72TARDBPFUSVCPTBK1CHCHD10SQSTM1/p62CCNFPFN1ALS2KIF5AOPTNUBQLN2NEFHTUBA4A

Paper: PMC7929997
